Paper: PMC6756037 (part 1 of 6)
Gene lists read by software from the paper's tables and supplementary files (Rummagene). Names were converted to human gene symbols, whatever the organism studied; row order is not kept.

Column: 41375_2019_392_MOESM14_ESM.xlsx-UP_in_prePB-Unnamed_2
Caption: and immune response (including IGHV3-13, IFNG, and TNFSF15) (Fig. 5a i and Supplementary Table **S11**)  Supplementary Table S11
Genes (298): A2M, AAK1, ABCA1, ABCB1, ACSL3, ACTN1, ACVR1B, ACVR1C, ADAM22, ADCY6, ADD2, ADM, AK4, AKAP19, AKAP5, ANK3, ANPEP, ANXA1, ANXA3, APBB2, APOD, APOL1, APOL2, APP, ARG2, ARHGAP20, ARHGAP5, ARHGEF17, ARRB1, ATP1B1, ATP2B4, ATP8A2, ATXN1, AUTS2, BCL2L11, BCL2L14, BMI1, BMP8A, BMP8B, C1R, CA2, CADM1, CARMIL1, CASP1, CAV2, CCDC88A, CCNA1, CCR1, CCR2, CD276, CD300A, CD300C, CD38, CDHR1, CDKL5, CFH, CGN, CGREF1, CHAD, CHN1, CHST15, CHSY1, CKAP4, CKB, CLIC5, CLMN, CLU, CMPK2, COL1A1, CTLA4, CTSW, CYSLTR2, DAB2IP, DBN1, DDN, DDR2, DENND2B, DISC1, DLG3, DNAJC6, DOCK4, DPP4, DSG2, DST, DUSP5, DUSP6, DYNC2H1, DYRK3, EFEMP1, EGLN3, EMP1, ENC1, ENPP2, EPHB1, ETV7, FAM171A1, FCGR2A, FCGR2C, FGD6, FHL1, FILIP1L, FN1, FNDC3B, FNIP2, FRY, FRZB, FZD3, G0S2, GABARAPL1, GBP3, GBP5, GDF11, GIPR, GJA3, GLCCI1, GNA15, GOLGA8H, GREM1, GREM2, HAVCR2, HBEGF, HES1, HHLA2, HMGN5, HMX2, HOMER1, HPGD, HSPB1, IFIT1, IFIT5, IFNG, IL10, IL12A, IL12RB2, IL17A, IL18, IL3RA, INAVA, IRF1, ITGA2, ITGB1, ITK, JAM2, KANK1, KCNA3, KCNA6, KCNMA1, KDM5B, KIAA1671, KIF5A, KLF3, LAIR1, LAMC1, LGR4, LILRA2, LILRB4, LRP4, LRP6, LRRC8C, LTK, MAF, MAGI3, MAP1A, MBOAT2, MCC, MET, METRNL, MLC1, MLLT3, MOXD1, MPZL2, MUC4, MX1, MXI1, MYLIP, MYO1E, MYO5B, MYO6, MYOF, MYRIP, NCEH1, NDRG1, NDRG2, NECTIN3, NFIL3, NIBAN2, NMU, NT5E, OASL, ONECUT2, OSBP2, P2RX1, P2RY1, P4HA2, PAK1, PC, PDE1B, PDE3B, PDGFRA, PDGFRB, PERP, PEX5L, PFN2, PHLDA1, PIK3R3, PLAAT4, PLAG1, PLAUR, PLOD2, PLS3, PLSCR1, POPDC1, PRKCH, PROCR, PSD3, PTGER2, PTGFRN, PTMS, PTPN13, PTPRF, PTPRJ, PVR, PXN, RAB11FIP5, RAP1GAP2, RAPGEF2, RAPGEF5, RASA3, RBFOX2, RCAN2, RGS2, RHOB, RHOU, RIGI, RSAD2, RTKN2, SCD, SCN3A, SCN9A, SELPLG, SETBP1, SHC4, SHOX2, SIX1, SLA, SMOX, SMPDL3B, SNX33, SOCS2, SORBS1, SORBS2, SOX2, SPARC, SPATS2L, SPHK1, SPN, SPOCK2, SPSB1, SREBF1, SSBP3, STARD13, STAT1, STING1, STS, SYNM, SYT1, TENT5A, TENT5C, TET1, TG, THRA, TIMP1, TIMP2, TMEM45A, TNFRSF11A, TNFSF10, TNFSF15, TRIB2, TRIM2, TRIM36, TRPS1, TSHR, TSPAN13, TTLL7, TTYH2, TYRO3, UBASH3B, UCHL1, UNC13B, USP18, VAV3, VCAN, VSIR, VSTM2L, WFS1, WNT5B, ZFYVE28, ZSWIM6

Column: 41375_2019_392_MOESM14_ESM.xlsx-UP_in_PB-Unnamed_2
Caption: and immune response (including IGHV3-13, IFNG, and TNFSF15) (Fig. 5a i and Supplementary Table **S11**)  Supplementary Table S11
Genes (284): A2M, ACP2, ACP3, ACVR1B, ADCY9, ADM, AEBP1, AKAP5, ALDH2, ALOX5AP, AMOTL1, ANK3, ANXA1, APBB1, APCDD1, APOD, APOE, APOL1, APP, ARHGEF11, ARHGEF17, ASAP3, ATP10B, ATP2B4, ATP8A2, ATXN1, AUTS2, BAIAP3, BEX3, BMI1, BMPR2, BTG2, C4B, CA2, CADM1, CADPS, CALCOCO1, CALCRL, CAND2, CARD6, CAV2, CCDC88A, CCR1, CD1D, CD274, CD276, CDC42BPA, CEBPD, CECR2, CFI, CLIP2, CLMN, CLU, COL1A2, CST3, CST7, CTSW, CTSZ, CXXC4, DAB2, DAPK2, DBN1, DDIT4, DEPTOR, DGAT2, DISC1, DMD, DSP, DST, DUSP26, DYNC2H1, DYRK3, EFEMP1, EFHC1, EHF, EIF5, ENAH, ENC1, ENPP2, EPB41L5, EPHB2, EREG, ERRFI1, ESR2, EXOC6B, F5, FCGRT, FEZ1, FILIP1L, FNDC3B, FOXP2, FRK, FRMD6, FRZB, FUCA1, FZD3, G0S2, GADD45A, GADD45G, GAP43, GBP5, GCNT1, GDF11, GMPR, GREM1, GSN, GZMA, GZMB, H2AC6, H4C8, HBD, HEY2, HGF, HIVEP3, HMX2, HOXB2, HOXB3, HOXB4, HSPB1, ID3, IFIT5, IGF1R, IGFBP7, IKZF2, IL10, IL12A, IL15, IL4R, IL6ST, ILDR2, IRAK3, JAM3, KCNA2, KDM5B, KIF19, KIF5C, KIT, KLF15, LAG3, LAMC1, LMTK3, LRP1, LRP6, LRRK2, LTBP3, MAGI3, MAML2, MAPKAPK2, MAPRE3, MCF2L, MED12L, MET, METRNL, MIB1, MME, MOV10, MUC20, MX1, MX2, MXD4, MXI1, MYO1B, MYO5B, MYO6, MYRIP, NAV1, NCALD, NDRG2, NEB, NECTIN3, NEO1, NFIC, NHERF2, NLGN4X, NOD2, NOTCH2, NR1D1, NRIP1, NYNRIN, OSBPL5, P2RX1, P2RY6, PAIP2B, PAK1, PALLD, PAM, PDGFRB, PFN2, PHACTR2, PHLDA1, PIK3CA, PKP2, PLAG1, PLAGL1, PLCB2, PLK2, PLOD2, PLPP7, PLSCR1, PLXNA2, PLXNB1, PM20D1, POPDC1, PPP4R4, PRF1, PRKACB, PRKCA, PTGS1, RAB11FIP5, RAB26, RAB3B, RAPGEF4, RBFOX2, RBMS2, RGPD5, RGPD6, RGPD8, RGS20, RHOBTB3, RORA, RUNX1, SATB1, SCIN, SERPINA11, SERPINE1, SERPINE2, SHOX2, SHROOM3, SLC1A1, SLC22A5, SLC2A5, SLC30A4, SLC40A1, SLC7A8, SMPDL3B, SNCA, SNX33, SOCS3, SORL1, SOX5, SPAG4, SPARC, SPINT2, SPOCK2, ST14, ST3GAL6, STARD13, STARD9, STAT1, STXBP6, SV2A, SYNGR1, SYNPO, SYTL2, TANC1, TCF12, TCN2, TENT5A, TET1, TGFB2, TGIF1, THBS1, THRA, TIMP1, TMEM163, TMEM45A, TNFAIP2, TNFSF10, TNS3, TP53INP1, TP53INP2, TPM2, TRIM2, TRPS1, TSPAN1, UNC13B, VANGL2, VNN2, VWA5A, WFDC2, WNT5B, ZFYVE28, ZNF516, ZNF711

Column: 41375_2019_392_MOESM14_ESM.xlsx-DOWN_in_prePB-Unnamed_2
Caption: and immune response (including IGHV3-13, IFNG, and TNFSF15) (Fig. 5a i and Supplementary Table **S11**)  Supplementary Table S11
Genes (52): ABCA7, AICDA, BBC3, BCL11A, BCL2A1, BLK, CACNA1E, CARM1, CARMIL2, CCL22, CD22, CD27, CD83, CNR2, CXCR5, CYP1A1, DDR1, DTX1, FGR, GPR55, GSDME, HRK, HTR3A, LAMA5, LAMP3, LCK, LTB, LYL1, MAPK11, MELTF, NCR3, NECTIN1, NEK6, NME3, PAX5, PIK3AP1, REL, RELB, RXRA, SHF, TCF7, TELO2, TIGIT, TLR1, TLR10, TNF, TNFRSF10C, TNFRSF13B, TNFSF14, TRAF4, TRIP6, ZNF43

Column: 41375_2019_392_MOESM14_ESM.xlsx-DOWN_in_PB-Unnamed_2
Caption: and immune response (including IGHV3-13, IFNG, and TNFSF15) (Fig. 5a i and Supplementary Table **S11**)  Supplementary Table S11
Genes (137): ACAT2, ACD, ACTB, ADCK2, ADCY3, ASF1B, AURKB, BRCA1, BRIP1, CBS, CCNA2, CCND3, CD22, CD52, CD58, CDC45, CDT1, CENPH, CENPK, CENPM, CHAF1A, CHAF1B, CIITA, CIT, CKS1B, CLSPN, CNN2, CORO1A, CPT1A, CXCR4, CYP51A1, DCK, DEK, DHCR24, DNM2, DTL, E2F1, E2F7, EBP, ESCO2, EXO1, F2RL3, FASN, FLNA, GINS1, GINS2, HAUS5, HAUS8, HJURP, HMGCS1, ICOSLG, IDI1, IRF5, ITPK1, KDM1B, KIFC1, LCK, LCP1, LIG1, LMNB1, LONP1, LPAR2, LRP8, LTK, MCM10, MCM2, MCM3, MCM4, MCM5, MCM6, MCM7, MSH2, MTHFD2, MVK, MYB, NBEAL2, NCAPD3, NEK6, NSD2, OGG1, ORC1, PAQR4, PCLAF, PCNA, PHF19, PIK3CD, PKMYT1, POC1A, POLD1, POLD3, PRKCB, PRR11, PSMC3IP, PTPN6, PXN, RAD51, RAD51AP1, RAD54L, RASGRP2, RCC1, RECQL4, RFC4, RMI2, RNASEH2A, RRM1, S100A10, S100A11, SELL, SH2B2, SKA1, SLBP, SLC2A1, SPC24, SQLE, TCOF1, TFDP1, TIMELESS, TMEM131L, TMSB10, TNFRSF1B, TNFRSF8, TOP6BL, TRAF4, TRAIP, TUBA1A, TUBB, TYMS, UNG, VANGL1, WDR62, WDR76, YWHAH, ZBTB32, ZNF367, ZNF43, ZNF84, ZNF85

Column: 41375_2019_392_MOESM13_ESM.xlsx-prePB-Unnamed_1
Caption: step of the in vitro system, as illustrated by the chart in Supplementary Fig. **S10**  Supplementary Table S10
Genes (58): AICDA, ARRDC2, ATP1B2, BCL11A, C1orf162, CACNA1E, CCDC106, CCL22, CD27, CD82, CD83, CELSR3, CXCR5, CYP1A1, DDR1, DTX1, EGR1, EHF, ELK1, ELSPBP1, FFAR1, FGR, GAS7, GPX4, HRK, HTR3A, JUN, LAMA5, LCK, LTB, LYL1, MAPK12, MAZ, NECTIN1, NEK6, PIK3AP1, PIKFYVE, REL, RELB, REPIN1, RILPL2, ROM1, SAMD1, SEC61A2, SH2D3C, SHF, SP1, SYTL1, TAS1R1, TBXT, TCF7, TNF, TNFSF14, TOM1, TPCN1, TRAF4, WDR90, ZNF32

Column: 41375_2019_392_MOESM13_ESM.xlsx-PB-Unnamed_1
Caption: step of the in vitro system, as illustrated by the chart in Supplementary Fig. **S10**  Supplementary Table S10
Genes (159): ACAT2, ACTB, ADCY3, AQP3, ARL4C, ARRDC2, ASF1B, BCL11A, BIN1, BRCA1, BRIP1, C12orf57, C12orf75, C9orf40, CD80, CDC45, CDT1, CEBPA, CELSR3, CENPH, CIITA, CIT, CKS1B, CLSPN, CNN2, CORO1A, COTL1, CPT1A, CXCR4, CYP51A1, DCK, DDAH2, DHCR24, DNM2, DYNC2I2, E2F1, E2F7, EBP, ELK1, ELSPBP1, ESYT1, ETS2, EXO1, FGR, FLNA, FOXO4, FUT7, GAB2, GPX4, HMGCS1, HROB, IL6, IMPA2, ITPK1, JAKMIP1, KCNAB2, KCNN4, LCK, LCP1, LEF1, LIG1, LIMD2, LMNB1, LONP1, LONRF1, LOXL3, LRP8, MAP4K4, MAZ, MCM2, MCM3, MCM4, MCM6, MCM7, MCUB, MSC, MSH2, MTHFD1L, MYB, MYC, NCAPD3, NEK6, NOTCH1, NRM, NSD2, OGG1, ORC1, OSBPL10, PAQR4, PCK2, PCLAF, PCNA, PDCL3, PIK3CD, PKMYT1, POC1A, POLD1, POLD3, PRKCB, PRR11, PSMC3IP, PTPN6, PXN, RAD51, RAD51AP1, RASGRP2, RASSF3, REPIN1, RFC4, RHOQ, RILPL2, RMI2, RNASEH2A, RRM1, RUSC1, S100A10, S1PR1, SAMD1, SELL, SH2D3C, SH3BP5, SHMT1, SKA1, SLC2A1, SLC39A3, SLC43A3, SNX22, SORBS2, SP1, SQLE, SRF, STAT5A, TBXT, TCOF1, TIMELESS, TMEM131L, TMEM38A, TMSB10, TNFRSF1B, TNFRSF8, TRAF4, TREML2, TRIM47, TRIM63, TUBA1A, TUBA1C, TUBB, UNG, VANGL1, VAV2, VIM, VSIG1, WDR62, YWHAH, ZBTB32, ZEB1, ZFP64, ZNF367, ZNF675

Column: 41375_2019_392_MOESM9_ESM.xlsx-Feuil1-Unnamed_1
Caption: including NFAT, SP1, MYC, c-MYB, SMAD, or C/EBP (Supplementary Fig. S7 and Supplementary Table **S6**)  Supplementary Table S6
Genes (138): ABHD3, ADK, AGPS, AK2, AQP3, ATXN3, AURKA, BATF, BLNK, BRCA1, BRMS1L, BUB1B, C1QBP, CALM1, CAPG, CCND2, CCPG1, CEBPA, CENPF, CITED2, CKS2, CLTC, COPS7B, CREB1, CS, CSE1L, CSK, CSNK2A1, DCK, DET1, DHFR, DNAJC24, DUSP7, EGR1, EGR3, ELK1, ELK3, ETS2, EXO1, EXOSC3, FDFT1, FOXO4, GLMN, GOT1, GSTCD, H2AC7, HDLBP, HIF1A, HMGXB4, IRF2, JMJD1C, JPT1, KCNQ5, KDM5A, KIF2A, KLHDC3, LCK, LEF1, LIG1, LIG3, LSM6, MAN1A1, MAZ, MITD1, MND1, MRPL13, MTIF2, MTX2, MYB, MYC, NECAP2, NRF1, NSD1, PAX4, PDCD2, PDCD6IP, PDK3, PITPNA, PKIA, PLK1, POLA2, POLH, POLR1G, POLR3G, PPP2R1B, PRDX2, PRDX4, PRKDC, PRMT1, PRPF31, PRPSAP2, PSMB3, RAB23, RAD51AP1, RAD54B, RBBP4, REEP3, REPIN1, RPN2, RRM1, SAE1, SCYL3, SEC31A, SEH1L, SETX, SLC1A4, SLC35B1, SLC7A1, SMARCAL1, SMC2, SMUG1, SNRPD1, SP1, SRF, STAT5B, STX10, SUCLA2, SYT11, TADA2A, TBXT, TMPO, TP53, TRDMT1, TRIM14, TRIM27, TRIP4, TTI1, TUBA1B, TUBGCP4, TXNDC9, UBA2, UBE2C, UBE2K, WDHD1, XRCC4, YWHAG, YY1, ZNHIT1

Column: 41375_2019_392_MOESM12_ESM.xlsx-Feuil1-Unnamed_4
Caption: in H3K27me3 repressive mark in prePBs and PBs, respectively (Fig. 4b and Supplementary Table **S9**)  Supplementary Table S9
Genes (46): AMZ1, ARRDC2, BBC3, BCAS1, BCL11A, CARM1, CBX7, CCL22, CD82, CELSR3, CXCR5, CYP1A1, FNBP1, GAS7, HRK, KIFC2, LDLRAD4, LPAR2, LYZ, MCOLN2, MELTF, MYL9, NKD2, PAX5, PDE4C, PIKFYVE, REL, RXRA, SAMD1, SAMD10, SCIMP, SIGLEC10, TIGIT, TNFRSF13B, TNFSF14, TRAF4, TTC39C, ZNF331, ZNF354C, ZNF382, ZNF43, ZNF581, ZNF607, ZNF793, ZNF850, ZNF90

Column: 41375_2019_392_MOESM12_ESM.xlsx-Feuil1-Unnamed_7
Caption: in H3K27me3 repressive mark in prePBs and PBs, respectively (Fig. 4b and Supplementary Table **S9**)  Supplementary Table S9
Genes (116): ACTB, ACTG1, AQP3, ARL4C, ARRDC2, BCL11A, C9orf40, CBS, CCNA2, CCND3, CDC45, CDT1, CELSR3, CENPH, CENPK, CENPM, CHAF1B, CIITA, CIT, CKS1B, CLSPN, CNN2, CPT1A, CYP51A1, DEK, DHCR24, DNM2, E2F7, EOGT, ESCO2, ESYT1, EXO1, F2RL3, FASN, GINM1, GINS2, HAUS5, HJURP, HMGCS1, ICOSLG, ITPK1, KCNN4, KIFC1, KLF2, LIMD2, LMNB1, LONRF1, LPAR2, LRP8, MCM4, MIDEAS, MSC, MSMO1, MTHFD1L, MTHFD2, MYB, NOTCH1, NSD2, OGG1, ORC1, OSBPL10, PCLAF, PCNA, PDCL3, PEBP1, PGD, PHF19, POC1A, POLD3, PRKCB, PRR11, PXN, RAD51, RAD51AP1, RCC1, RHOQ, RMI2, RRM1, S1PR1, SAMD1, SH3BP5, SHMT1, SLC2A1, SLC43A3, SNX22, SORBS2, SPC24, TCOF1, TFDP1, TIMELESS, TM6SF1, TMEM131L, TNFRSF1B, TNFRSF8, TPM4, TRAF1, TRAF4, TRIB3, TUBA1C, TUBB, UNG, VANGL1, VAV2, VIM, VSIG1, YWHAH, ZFP64, ZFP69B, ZNF367, ZNF43, ZNF486, ZNF675, ZNF84, ZNF85, ZNF860, ZNF90

Column: 41375_2019_392_MOESM12_ESM.xlsx-Feuil1-Unnamed_10
Caption: in H3K27me3 repressive mark in prePBs and PBs, respectively (Fig. 4b and Supplementary Table **S9**)  Supplementary Table S9
Genes (108): ACTB, ACTG1, ARL4C, ARRDC2, BCL11A, C9orf40, CBS, CCNA2, CCND3, CDC45, CDT1, CELSR3, CENPH, CENPK, CENPM, CHAF1B, CIITA, CIT, CLSPN, CNN2, CPT1A, CYP51A1, DEK, DHCR24, DNM2, E2F7, EOGT, ESCO2, EXO1, F2RL3, FASN, GINM1, GINS2, HJURP, HMGCS1, ICOSLG, ITPK1, KCNN4, KIFC1, KLF2, LIMD2, LMNB1, LONRF1, LPAR2, MCM10, MIDEAS, MSC, MSMO1, MTHFD2, MVK, MYB, NOTCH1, NSD2, OGG1, ORC1, OSBPL10, PCLAF, PCNA, PDCL3, PEBP1, PGD, POC1A, POLD3, PRKCB, PXN, RAD51, RAD51AP1, RCC1, RHOQ, RMI2, RRM1, S1PR1, SAMD1, SH3BP5, SHMT1, SLC2A1, SLC43A3, SNX22, SORBS2, SPC24, TCOF1, TFDP1, TIMELESS, TM6SF1, TMEM131L, TNFRSF1B, TPM4, TRAF1, TRIB3, TUBA1C, TUBB, UNG, VANGL1, VAV2, VIM, VSIG1, YWHAH, ZFP64, ZFP69B, ZNF367, ZNF43, ZNF486, ZNF675, ZNF714, ZNF84, ZNF85, ZNF860, ZNF90

Column: 41375_2019_392_MOESM10_ESM.xlsx-PCD_EPZ-Supplementary_Table_S7_EPZ-6438-deregulated_genes
Caption: 143 were repressed (ratio ≥ 1.5, FDR ≤ 0.05; Fig. 4a and Supplementary Table **S7**)  Supplementary Table S7
Genes (600): A2M, AAK1, ABCA1, ABCA7, ABCB1, ACOXL, ACSL3, ACTN1, ACVR1B, ACVR1C, ADAM22, ADAMTS7, ADCY6, ADD2, ADGRB2, ADM, ADTRP, AICDA, AK4, AKAP19, AKAP5, ALPL, AMZ1, ANGPTL6, ANK3, ANKLE1, ANKRD18A, ANKRD18B, ANO10, ANPEP, ANXA1, ANXA3, APBB2, APOD, APOL1, APOL2, APOL4, APP, ARFGEF3, ARG2, ARHGAP20, ARHGAP5, ARHGEF17, ARHGEF35, ARRB1, ARRDC2, ASMTL, ASRGL1, ATL1, ATP1B1, ATP1B2, ATP2B4, ATP8A2, ATXN1, AUTS2, B4GALNT1, BBC3, BCAS1, BCL11A, BCL2A1, BCL2L11, BCL2L14, BLK, BMI1, BMP8A, BMP8B, BRD3, C1R, C1orf162, C1orf21, C3orf18, CA2, CABLES1, CACNA1E, CADM1, CAMSAP2, CAND2, CARM1, CARMIL1, CARMIL2, CASP1, CAV2, CAVIN1, CBX7, CCDC106, CCDC112, CCDC68, CCDC88A, CCL22, CCNA1, CCR1, CCR2, CD22, CD27, CD276, CD300A, CD300C, CD38, CD82, CD83, CDC42EP1, CDHR1, CDK18, CDKL5, CELSR3, CFAP54, CFH, CGN, CGREF1, CHAD, CHMP4C, CHN1, CHST15, CHSY1, CKAP4, CKB, CLEC2B, CLGN, CLIC5, CLMN, CLU, CMPK2, CNR2, COL1A1, COL6A3, CORO2A, CPED1, CPM, CRYBG3, CTLA4, CTSV, CTSW, CXCR5, CYB561, CYP1A1, CYSLTR2, DAB2IP, DBN1, DCBLD1, DDN, DDR1, DDR2, DENND2B, DEPP1, DGAT2, DISC1, DLG3, DMKN, DNAAF9, DNAJC12, DNAJC6, DOCK4, DPP4, DSG2, DST, DTX1, DUSP5, DUSP6, DYNC2H1, DYRK3, EFEMP1, EGLN3, EHF, EIF4E3, ELF3, EMP1, ENAH, ENC1, ENPP2, EPB41L2, EPB41L4A, EPDR1, EPHB1, ETV7, EXOC6B, F5, FAM171A1, FAM219A, FAM234A, FAM78B, FAR2, FBXO27, FCGR2A, FCMR, FCRL1, FFAR1, FGD6, FGR, FHDC1, FHL1, FILIP1L, FKBP14, FMNL2, FN1, FNBP1, FNDC3B, FNIP2, FRAS1, FRMD4B, FRRS1, FRY, FRZB, FZD3, G0S2, GABARAPL1, GALM, GAS7, GBP3, GBP5, GCGR, GDF11, GIPR, GJA3, GJB2, GLCCI1, GMPR, GNA15, GNB4, GOLGA8H, GOLGA8J, GOLGA8K, GOLGA8M, GOLGA8N, GOLGA8O, GOLGA8Q, GOLGA8R, GOLGA8S, GOLGA8T, GOLM1, GPER1, GPR15LG, GPR55, GPRC5D, GPRIN3, GPX4, GREM1, GREM2, GRHL1, GSDME, H1-0, HAGHL, HAVCR2, HBEGF, HEPACAM2, HES1, HHLA2, HID1, HMGN5, HMX2, HNRNPLL, HOMER1, HOXA1, HOXB2, HPGD, HRK, HSPB1, HTR3A, HVCN1, HYCC1, IFIT1, IFIT5, IFNG, IKZF2, IL10, IL12A, IL12RB2, IL17A, IL18, IL3RA, INAVA, IRF1, ITGA2, ITGB1, ITK, JAM2, JHY, KANK1, KCNA3, KCNA6, KCNMA1, KDM5B, KDM7A, KIAA1671, KIF5A, KIFC2, KLF3, KLRF2, LAIR1, LAMA5, LAMC1, LAMP3, LAMP5, LAPTM4B, LCK, LDLRAD4, LGALS3BP, LGR4, LHFPL6, LILRA2, LILRB4, LPAR2, LPAR6, LRP4, LRP6, LRRC8C, LTB, LTK, LYL1, LYZ, MACROD2, MAF, MAGI3, MANSC1, MAP1A, MAP2, MAPK11, MAPK12, MAPRE3, MATCAP2, MBOAT2, MCC, MCOLN2, MED12L, MELTF, MEST, MET, METRNL, MEX3A, MGST2, MICAL2, MLC1, MLLT3, MOXD1, MPP7, MPZL2, MT1E, MUC4, MX1, MXI1, MYBL1, MYH10, MYL9, MYLIP, MYO1B, MYO1E, MYO5B, MYO6, MYO7B, MYOF, MYRIP, N4BP3, NAV1, NCALD, NCEH1, NCR3, NDRG1, NDRG2, NECTIN1, NECTIN3, NEK6, NFE2L3, NFIL3, NIBAN2, NIBAN3, NKD2, NKG7, NME3, NMU, NPIPB7, NRGN, NT5E, NUCB2, NUGGC, OAF, OASL, ODAPH, ONECUT2, OSBP2, P2RX1, P2RY1, P2RY6, P4HA2, PABPC1L, PAK1, PALD1, PALLD, PAPSS2, PAX5, PC, PDE1B, PDE3B, PDE4C, PDGFRA, PDGFRB, PEG10, PERP, PEX5L, PFN2, PHACTR2, PHKA1, PHLDA1, PIK3AP1, PIK3R3, PIKFYVE, PITX1, PLAAT2, PLAAT4, PLAG1, PLAUR, PLOD2, PLS1, PLS3, PLSCR1, PNPLA7, POPDC1, PPFIBP1, PPM1M, PPP1R3E, PRKCH, PRKG2, PROCR, PRUNE2, PSD3, PSTPIP2, PTGER2, PTGFRN, PTMS, PTPN13, PTPRF, PTPRG, PTPRJ, PVR, PXN, PYGL, QPCT, RAB11FIP5, RAP1GAP2, RAPGEF2, RAPGEF5, RASA3, RASSF8, RAVER2, RBFOX2, RBMS2, RCAN2, REL, RELB, RGS13, RGS2, RHOB, RHOU, RIGI, RILPL2, RIOX2, RNF157, ROM1, RRBP1, RSAD2, RTKN2, RUBCNL, RUFY4, RXRA, RYR1, SAMD1, SAMD10, SAMD3, SAMD9L, SCD, SCIMP, SCN3A, SCN9A, SEC61A2, SELPLG, SERPINI1, SETBP1, SH2D3C, SH3RF3, SHC4, SHF, SHISA2, SHOX2, SHROOM3, SIGLEC10, SIX1, SLA, SLC16A10, SLC18B1, SLC25A19, SLC2A12, SLC35F3, SLCO3A1, SLFN5, SMOX, SMPDL3B, SNAI3, SNX33, SOCS2, SORBS1, SORBS2, SOX2, SPAG6, SPARC, SPATS2L, SPHK1, SPN, SPOCK2, SPSB1, SREBF1, SSBP3, ST3GAL1, STARD13, STAT1, STING1, STS, SULT1A1, SV2A, SYNM, SYT1, SYTL1, TAS1R1, TAS1R3, TCF24, TCF7, TCHH, TCN2, TELO2, TENT5A, TENT5C, TET1, TG, THRA, TIGIT, TIMP1, TIMP2, TLCD1, TLR1, TLR10, TMEM132A, TMEM169, TMEM200A, TMEM38A, TMEM45A, TMEM71, TMEM98, TNF, TNFRSF10C, TNFRSF11A, TNFRSF13B, TNFSF10, TNFSF14, TNFSF15, TOM1, TPCN1, TRABD2A, TRAF4, TRIB2, TRIM2, TRIM36, TRIP6, TRPS1, TSHR, TSPAN13, TSPAN18, TTC39C, TTC7B, TTLL7, TTYH2, TYRO3, UBASH3B, UCHL1, UNC13B, USP18, VAV3, VCAN, VSIR, VSTM2L, WDR90, WFS1, WNT5B, XYLT1, ZC3H12C, ZC3H12D, ZFYVE28, ZNF257, ZNF32, ZNF331, ZNF354A, ZNF354C, ZNF382, ZNF43, ZNF581, ZNF607, ZNF697, ZNF737, ZNF793, ZNF850, ZNF90, ZNF93, ZSCAN18, ZSWIM6

Column: 41375_2019_392_MOESM10_ESM.xlsx-PCD_EPZ-Unnamed_1
Caption: 143 were repressed (ratio ≥ 1.5, FDR ≤ 0.05; Fig. 4a and Supplementary Table **S7**)  Supplementary Table S7
Genes (601): A2M, AAK1, ABCA1, ABCA7, ABCB1, ACOXL, ACSL3, ACTN1, ACVR1B, ACVR1C, ADAM22, ADAMTS7, ADCY6, ADD2, ADGRB2, ADM, ADTRP, AICDA, AK4, AKAP19, AKAP5, ALPL, AMZ1, ANGPTL6, ANK3, ANKLE1, ANKRD18A, ANKRD18B, ANO10, ANPEP, ANXA1, ANXA3, APBB2, APOD, APOL1, APOL2, APOL4, APP, ARFGEF3, ARG2, ARHGAP20, ARHGAP5, ARHGEF17, ARHGEF35, ARRB1, ARRDC2, ASMTL, ASRGL1, ATL1, ATP1B1, ATP1B2, ATP2B4, ATP8A2, ATXN1, AUTS2, B4GALNT1, BBC3, BCAS1, BCL11A, BCL2A1, BCL2L11, BCL2L14, BLK, BMI1, BMP8A, BMP8B, BRD3, C1R, C1orf162, C1orf21, C3orf18, CA2, CABLES1, CACNA1E, CADM1, CAMSAP2, CAND2, CARM1, CARMIL1, CARMIL2, CASP1, CAV2, CAVIN1, CBX7, CCDC106, CCDC112, CCDC68, CCDC88A, CCL22, CCNA1, CCR1, CCR2, CD22, CD27, CD276, CD300A, CD300C, CD38, CD82, CD83, CDC42EP1, CDHR1, CDK18, CDKL5, CELSR3, CFAP54, CFH, CGN, CGREF1, CHAD, CHMP4C, CHN1, CHST15, CHSY1, CKAP4, CKB, CLEC2B, CLGN, CLIC5, CLMN, CLU, CMPK2, CNR2, COL1A1, COL6A3, CORO2A, CPED1, CPM, CRYBG3, CTLA4, CTSV, CTSW, CXCR5, CYB561, CYP1A1, CYSLTR2, DAB2IP, DBN1, DCBLD1, DDN, DDR1, DDR2, DENND2B, DEPP1, DGAT2, DISC1, DLG3, DMKN, DNAAF9, DNAJC12, DNAJC6, DOCK4, DPP4, DSG2, DST, DTX1, DUSP5, DUSP6, DYNC2H1, DYRK3, EFEMP1, EGLN3, EHF, EIF4E3, ELF3, EMP1, ENAH, ENC1, ENPP2, EPB41L2, EPB41L4A, EPDR1, EPHB1, ETV7, EXOC6B, F5, FAM171A1, FAM219A, FAM234A, FAM78B, FAR2, FBXO27, FCGR2A, FCGR2C, FCMR, FCRL1, FFAR1, FGD6, FGR, FHDC1, FHL1, FILIP1L, FKBP14, FMNL2, FN1, FNBP1, FNDC3B, FNIP2, FRAS1, FRMD4B, FRRS1, FRY, FRZB, FZD3, G0S2, GABARAPL1, GALM, GAS7, GBP3, GBP5, GCGR, GDF11, GIPR, GJA3, GJB2, GLCCI1, GMPR, GNA15, GNB4, GOLGA8H, GOLGA8J, GOLGA8K, GOLGA8M, GOLGA8N, GOLGA8O, GOLGA8Q, GOLGA8R, GOLGA8S, GOLGA8T, GOLM1, GPER1, GPR15LG, GPR55, GPRC5D, GPRIN3, GPX4, GREM1, GREM2, GRHL1, GSDME, H1-0, HAGHL, HAVCR2, HBEGF, HEPACAM2, HES1, HHLA2, HID1, HMGN5, HMX2, HNRNPLL, HOMER1, HOXA1, HOXB2, HPGD, HRK, HSPB1, HTR3A, HVCN1, HYCC1, IFIT1, IFIT5, IFNG, IKZF2, IL10, IL12A, IL12RB2, IL17A, IL18, IL3RA, INAVA, IRF1, ITGA2, ITGB1, ITK, JAM2, JHY, KANK1, KCNA3, KCNA6, KCNMA1, KDM5B, KDM7A, KIAA1671, KIF5A, KIFC2, KLF3, KLRF2, LAIR1, LAMA5, LAMC1, LAMP3, LAMP5, LAPTM4B, LCK, LDLRAD4, LGALS3BP, LGR4, LHFPL6, LILRA2, LILRB4, LPAR2, LPAR6, LRP4, LRP6, LRRC8C, LTB, LTK, LYL1, LYZ, MACROD2, MAF, MAGI3, MANSC1, MAP1A, MAP2, MAPK11, MAPK12, MAPRE3, MATCAP2, MBOAT2, MCC, MCOLN2, MED12L, MELTF, MEST, MET, METRNL, MEX3A, MGST2, MICAL2, MLC1, MLLT3, MOXD1, MPP7, MPZL2, MT1E, MUC4, MX1, MXI1, MYBL1, MYH10, MYL9, MYLIP, MYO1B, MYO1E, MYO5B, MYO6, MYO7B, MYOF, MYRIP, N4BP3, NAV1, NCALD, NCEH1, NCR3, NDRG1, NDRG2, NECTIN1, NECTIN3, NEK6, NFE2L3, NFIL3, NIBAN2, NIBAN3, NKD2, NKG7, NME3, NMU, NPIPB7, NRGN, NT5E, NUCB2, NUGGC, OAF, OASL, ODAPH, ONECUT2, OSBP2, P2RX1, P2RY1, P2RY6, P4HA2, PABPC1L, PAK1, PALD1, PALLD, PAPSS2, PAX5, PC, PDE1B, PDE3B, PDE4C, PDGFRA, PDGFRB, PEG10, PERP, PEX5L, PFN2, PHACTR2, PHKA1, PHLDA1, PIK3AP1, PIK3R3, PIKFYVE, PITX1, PLAAT2, PLAAT4, PLAG1, PLAUR, PLOD2, PLS1, PLS3, PLSCR1, PNPLA7, POPDC1, PPFIBP1, PPM1M, PPP1R3E, PRKCH, PRKG2, PROCR, PRUNE2, PSD3, PSTPIP2, PTGER2, PTGFRN, PTMS, PTPN13, PTPRF, PTPRG, PTPRJ, PVR, PXN, PYGL, QPCT, RAB11FIP5, RAP1GAP2, RAPGEF2, RAPGEF5, RASA3, RASSF8, RAVER2, RBFOX2, RBMS2, RCAN2, REL, RELB, RGS13, RGS2, RHOB, RHOU, RIGI, RILPL2, RIOX2, RNF157, ROM1, RRBP1, RSAD2, RTKN2, RUBCNL, RUFY4, RXRA, RYR1, SAMD1, SAMD10, SAMD3, SAMD9L, SCD, SCIMP, SCN3A, SCN9A, SEC61A2, SELPLG, SERPINI1, SETBP1, SH2D3C, SH3RF3, SHC4, SHF, SHISA2, SHOX2, SHROOM3, SIGLEC10, SIX1, SLA, SLC16A10, SLC18B1, SLC25A19, SLC2A12, SLC35F3, SLCO3A1, SLFN5, SMOX, SMPDL3B, SNAI3, SNX33, SOCS2, SORBS1, SORBS2, SOX2, SPAG6, SPARC, SPATS2L, SPHK1, SPN, SPOCK2, SPSB1, SREBF1, SSBP3, ST3GAL1, STARD13, STAT1, STING1, STS, SULT1A1, SV2A, SYNM, SYT1, SYTL1, TAS1R1, TAS1R3, TCF24, TCF7, TCHH, TCN2, TELO2, TENT5A, TENT5C, TET1, TG, THRA, TIGIT, TIMP1, TIMP2, TLCD1, TLR1, TLR10, TMEM132A, TMEM169, TMEM200A, TMEM38A, TMEM45A, TMEM71, TMEM98, TNF, TNFRSF10C, TNFRSF11A, TNFRSF13B, TNFSF10, TNFSF14, TNFSF15, TOM1, TPCN1, TRABD2A, TRAF4, TRIB2, TRIM2, TRIM36, TRIP6, TRPS1, TSHR, TSPAN13, TSPAN18, TTC39C, TTC7B, TTLL7, TTYH2, TYRO3, UBASH3B, UCHL1, UNC13B, USP18, VAV3, VCAN, VSIR, VSTM2L, WDR90, WFS1, WNT5B, XYLT1, ZC3H12C, ZC3H12D, ZFYVE28, ZNF257, ZNF32, ZNF331, ZNF354A, ZNF354C, ZNF382, ZNF43, ZNF581, ZNF607, ZNF697, ZNF737, ZNF793, ZNF850, ZNF90, ZNF93, ZSCAN18, ZSWIM6

Column: 41375_2019_392_MOESM10_ESM.xlsx-PCD_EPZ-Unnamed_5
Caption: 143 were repressed (ratio ≥ 1.5, FDR ≤ 0.05; Fig. 4a and Supplementary Table **S7**)  Supplementary Table S7
Genes (705): A2M, ABCB1, ABCD2, ABTB2, ACAT2, ACD, ACKR3, ACP2, ACP3, ACTB, ACTG1, ACVR1B, ADCK2, ADCY3, ADCY9, ADGRG5, ADM, AEBP1, AKAP19, AKAP5, ALDH2, ALOX5AP, AMOTL1, ANK3, ANKLE1, ANKRD18B, ANPEP, ANXA1, AOAH, AOC1, APBB1, APCDD1, APOD, APOE, APOL1, APP, AQP3, ARFGEF3, ARHGEF11, ARHGEF17, ARHGEF26, ARHGEF40, ARL4C, ARRDC2, ASAP3, ASB13, ASF1B, ASIC1, ATP10B, ATP2B4, ATP8A2, ATXN1, AURKB, AUTS2, BAIAP3, BANK1, BAZ2B, BCL11A, BCORL1, BEND7, BEX3, BIN1, BMI1, BMPR2, BRCA1, BRIP1, BTG2, C12orf57, C12orf75, C1R, C1orf115, C4B, C9orf40, CA2, CADM1, CADPS, CALCOCO1, CALCRL, CAMSAP2, CAND2, CAPN2, CARD6, CAV2, CBS, CCDC14, CCDC144A, CCDC181, CCDC85C, CCDC88A, CCNA2, CCND3, CCR1, CD1C, CD1D, CD22, CD274, CD276, CD52, CD58, CD69, CD80, CDC42BPA, CDC45, CDK18, CDT1, CEBPD, CECR2, CELSR3, CEMIP2, CENPH, CENPK, CENPM, CEP126, CFAP54, CFI, CHAF1A, CHAF1B, CHD3, CHIT1, CIITA, CIROZ, CIT, CKS1B, CLEC2B, CLIP2, CLMN, CLSPN, CLU, CMPK2, CNN2, CNN3, COL12A1, COL1A2, COL4A5, COL4A6, CORO1A, COTL1, CPM, CPQ, CPT1A, CRYBG1, CRYBG3, CST3, CST7, CTSF, CTSW, CTSZ, CXCR4, CXXC4, CYB561, CYP51A1, DAB2, DAPK2, DBN1, DCK, DDAH2, DDIT4, DEK, DEPTOR, DGAT2, DHCR24, DISC1, DMD, DMKN, DNAJB4, DNM2, DOCK3, DSP, DST, DTL, DUSP26, DYNC2H1, DYNC2I2, DYRK3, E2F1, E2F7, EBP, EFEMP1, EFHC1, EHF, EIF5, ENAH, ENC1, ENPP2, EOGT, EPB41L1, EPB41L4A, EPB41L5, EPHB2, EPSTI1, EREG, ERRFI1, ESCO2, ESR2, ESYT1, ETV7, EXO1, EXOC6B, F2RL3, F5, FAAP24, FAM13A, FAM171B, FAR2, FASN, FBXO16, FCGR2B, FCGRT, FCRL4, FCRL5, FCRLB, FER1L6, FEZ1, FGD6, FGR, FHL1, FILIP1L, FLNA, FNDC3B, FOXP2, FRAS1, FRK, FRMD6, FRMPD3, FRZB, FUCA1, FUT7, FZD3, G0S2, GAB2, GADD45A, GADD45G, GALM, GALNT6, GAP43, GBP1, GBP4, GBP5, GCNT1, GDF11, GGT7, GINM1, GINS1, GINS2, GJA3, GLCCI1, GMPR, GOLGA6L4, GOLGA8N, GOLGA8O, GOLGA8Q, GOLGA8R, GOLGA8S, GOLGA8T, GOLM1, GPX4, GREM1, GREM2, GSN, GZMA, GZMB, H1-0, H1-10, H1-2, H2AC6, H2BC21, H2BC4, H2BC5, H4C8, HAUS5, HAUS8, HBD, HECW2, HEPACAM2, HEY2, HGF, HIVEP3, HJURP, HMGCS1, HMX2, HNRNPLL, HOXB2, HOXB3, HOXB4, HPCAL1, HROB, HSPB1, ICOSLG, ID3, IDI1, IFIT5, IGF1R, IGFBP7, IKZF2, IL10, IL12A, IL13RA1, IL15, IL4R, IL6ST, ILDR2, IMPA2, INAVA, INPP5A, IRAK3, IRF5, ITPK1, JAKMIP1, JAM3, JSRP1, KCNA2, KCNAB2, KCNN4, KDM1B, KDM5B, KIF19, KIF5C, KIFC1, KIT, KLF15, KLF2, KRTAP9-3, KRTAP9-9, LAG3, LAIR1, LAMC1, LAPTM4B, LCK, LCP1, LIG1, LIMD2, LMNB1, LMTK3, LONP1, LONRF1, LOXL3, LPAR2, LPAR6, LRIG1, LRP1, LRP6, LRP8, LRRC1, LRRC56, LRRK2, LTBP3, LTK, MACROD2, MAGI3, MAML2, MANSC1, MAP4K4, MAPKAPK2, MAPRE3, MCF2L, MCM10, MCM2, MCM3, MCM4, MCM5, MCM6, MCM7, MCUB, MED12L, MET, METRNL, MFAP3L, MIB1, MIDEAS, MME, MOB1B, MOV10, MOXD1, MSC, MSH2, MSMO1, MTHFD1L, MTHFD2, MTUS2, MUC20, MVB12B, MVK, MX1, MX2, MXD4, MXI1, MYB, MYO15B, MYO1B, MYO5B, MYO6, MYRIP, NAALAD2, NAV1, NBEAL2, NCALD, NCAPD3, NDRG2, NEB, NECTIN3, NEK6, NEO1, NFIC, NFIL3, NHERF2, NKG7, NLGN4X, NOD2, NOTCH1, NOTCH2, NR1D1, NRG2, NRIP1, NRM, NSD2, NTAN1, NYNRIN, ODAPH, OGG1, ORC1, OSBP2, OSBPL10, OSBPL5, P2RX1, P2RY6, PAIP2B, PAK1, PALD1, PALLD, PAM, PAQR4, PCK2, PCLAF, PCNA, PDCL3, PDE3B, PDE8A, PDGFRB, PEBP1, PEG10, PFKFB3, PFN2, PGD, PHACTR2, PHF19, PHLDA1, PIK3CA, PIK3CD, PIK3R3, PIP4P2, PKMYT1, PKP2, PLAG1, PLAGL1, PLCB2, PLD4, PLK2, PLOD2, PLPP7, PLSCR1, PLXNA2, PLXNB1, PM20D1, PNRC1, POC1A, POLD1, POLD3, PON2, POPDC1, PPFIBP1, PPM1M, PPP4R4, PRF1, PRKACB, PRKCA, PRKCB, PRR11, PSMC3IP, PTGS1, PTPN13, PTPN6, PXDN, PXN, QPRT, RAB11FIP5, RAB15, RAB26, RAB3B, RAD51, RAD51AP1, RAD54L, RAPGEF4, RASAL2, RASGRP2, RASSF3, RASSF6, RAVER2, RBFOX2, RBMS1, RBMS2, RCAN2, RCC1, RCN3, RECQL4, REPS2, RFC4, RGL3, RGPD5, RGPD6, RGPD8, RGS13, RGS20, RHNO1, RHOBTB3, RHOQ, RILPL2, RIOX2, RMI2, RNASEH2A, RNF130, RORA, RRM1, RUFY4, RUNX1, RUSC1, S100A10, S100A11, S1PR1, SAMD1, SATB1, SCIN, SECTM1, SELL, SEPTIN8, SERPINA11, SERPINE1, SERPINE2, SETBP1, SETDB2, SH2B2, SH2D3C, SH3BP5, SH3RF3, SHISA2, SHMT1, SHOX2, SHROOM3, SKA1, SLBP, SLC1A1, SLC22A15, SLC22A17, SLC22A31, SLC22A5, SLC2A1, SLC2A4RG, SLC2A5, SLC30A4, SLC39A3, SLC40A1, SLC41A1, SLC43A3, SLC6A5, SLC7A8, SMPDL3B, SNCA, SNX22, SNX33, SOCS3, SORBS2, SORL1, SOX5, SPACA3, SPAG4, SPAG6, SPARC, SPC24, SPECC1, SPINT2, SPOCK2, SQLE, SRI, ST14, ST3GAL6, STARD13, STARD9, STAT1, STXBP6, SULT1A1, SV2A, SYNGR1, SYNM, SYNPO, SYTL2, TANC1, TBC1D16, TBC1D30, TCF12, TCN2, TCOF1, TCP11L2, TENT5A, TET1, TFDP1, TGFB2, TGIF1, THBS1, THRA, THSD1, TICRR, TIMELESS, TIMP1, TJP3, TLR10, TM6SF1, TMCC2, TMEM131L, TMEM132A, TMEM163, TMEM200A, TMEM255A, TMEM38A, TMEM45A, TMEM52B, TMEM71, TMSB10, TNFAIP2, TNFRSF1B, TNFRSF8, TNFSF10, TNS3, TOP6BL, TP53INP1, TP53INP2, TPM2, TPM4, TPST2, TRAF1, TRAF4, TRAIP, TRANK1, TRAT1, TREML2, TRIB3, TRIM17, TRIM2, TRIM47, TRIM69, TRPS1, TSC22D1, TSPAN1, TSPAN12, TSPAN9, TTC7B, TTLL7, TUBA1A, TUBA1C, TUBB, TYMS, UBXN10, UNC13B, UNG, USP46, VANGL1, VANGL2, VAV2, VIM, VNN2, VSIG1, VWA5A, WDR62, WDR76, WFDC2, WHRN, WNT5B, XCR1, YWHAH, ZBTB10, ZBTB32, ZC3H12C, ZDBF2, ZFP64, ZFP69B, ZFYVE28, ZNF10, ZNF215, ZNF257, ZNF274, ZNF367, ZNF43, ZNF467, ZNF486, ZNF516, ZNF675, ZNF710, ZNF711, ZNF714, ZNF737, ZNF827, ZNF84, ZNF85, ZNF860, ZNF90, ZNF93, ZSWIM5
